Paper: PMC7592007
Gene lists read by software from the paper's tables and supplementary files (Rummagene). Names were converted to human gene symbols, whatever the organism studied; row order is not kept.

Column: jcav11p6960.nxml--Gene_markers
Caption: correlation between YAP1 expression and cell surface markers of different types of TIICs (Table **3**)  A correlation analysis was performed between the gene markers expressed in immune cells and the expression of YAP1 using the 'Correlation' module of GEPIANormalPCD8ACD8BCD2CD3ECD19CD79AKIR2DL1KIR2DL3KIR2DL4KIR3DL1KIR3DL2KIR3DL3KIR2DS4CD66bCD11bCCR7T-betSTAT4TNF-αGATA3STAT6STAT5AIL13BCL6STAT3IL17APD-1CTLA4LAG3TIM-3TPSB2TPSAB1CPA3MS4A2HDC
Genes (32): CD3E, STAT4, MS4A2, CD2, STAT5A, TPSAB1, CEACAM8, IL17A, GATA3, CD8A, KIR3DL3, KIR3DL1, TPSB2, KIR2DL1, CD8B, TBX21, KIR2DS4, CPA3, CD19, KIR2DL3, OCA2, STAT3, CCR7, KIR3DL2, CTLA4, IL13, HDC, LAG3, KIR2DL4, BCL6, STAT6, CD79A
